Paper: PMC5377557
Gene lists read by software from the paper's tables and supplementary files (Rummagene). Names were converted to human gene symbols, whatever the organism studied; row order is not kept.

Column: JBS-34-63385.nxml--Unnamed_0
Caption: of which have been associated, albeit tentatively with sports performance in the literature (see **Table 1**)  Gene variants for endurance and power/strength athlete status (Adapted from [26])GeneACEACTN3ADRB2AGTBDKRB2COL5A1GABPB1 (NRF2)IL6PPARAPPARGC1AVEGFA
Genes (10): ACE, ACTN3, ADRB2, AGT, BDKRB2, COL5A1, IL6, PPARA, PPARGC1A, VEGFA
